Source: Rummagene, which extracts columns of genes from supplementary tables. Genes are given as human symbols even where the study used another organism, and not in the table's order.

Genes (7): ATG10, ATG12, ATG3, ATG5, ATG7, BECN1, ULK1
Column: main.nxml--Gene_Designation
Caption: suggesting that the molecular mechanisms of autophagy have been conserved from yeasts to mammals (**Table 1**)  Mammalian autophagy-related genesYeastATG1ATG3ATG4ATG5ATG6ATG7ATG8ATG10ATG12ATG16

Paper: PMC7129593
